Paper: PMC4464790
Gene lists read by software from the paper's tables and supplementary files (Rummagene). Names were converted to human gene symbols, whatever the organism studied; row order is not kept.

Column: v1.xml-Table_3-Gene
Genes (6): EHMT1 PMP22 RAI1 MECP2 PLP1 PAFAH1B1
